Source: Rummagene, which extracts columns of genes from supplementary tables. Genes are given as human symbols even where the study used another organism, and not in the table's order.

Genes (10): ACTA2, AREG, ATF3, CCND2, COL1A1, CXCL2, DUSP1, ITGAX, SCD, SPP1
Column: ijgm-14-9491.nxml--Gene
Caption: gene list with gene names, abbreviations, and functions calculated by CytoHubba was shown in **Table 1**  Top 10 Hub Genes Ranked with DegreesAREGSPP1CXCL2ITGAXDUSP1COL1A1SCDACTA2CCND2ATF3

Paper: PMC8668230
